Gene lists read by software from the paper's tables and supplementary files (Rummagene). Names were converted to human gene symbols, whatever the organism studied; row order is not kept.

Genes (1832): AASS, AATF, ABAT, ABCA1, ABCA2, ABCA6, ABCA8, ABCB1, ABCB10, ABCB11, ABCC1, ABCC2, ABCC6, ABCC9, ABCD2, ABCG2, ABHD2, ABTB2, ACACB, ACADS, ACAN, ACKR3, ACO1, ACOT8, ACSBG1, ACSL3, ACSL6, ACTN3, ACTR1A, ACYP2, ADA, ADAM10, ADAM22, ADAM7, ADAM9, ADAMTS3, ADCY1, ADGRB3, ADGRG1, ADGRG2, ADGRL1, ADH1A, ADH1B, ADH1C, ADH5, ADIPOQ, ADK, ADRA2A, ADRA2C, ADRB1, AFDN, AFM, AFP, AGAP2, AGER, AGRN, AGTPBP1, AGTR2, AHSG, AIM2, AIMP2, AIP, AIRE, AK2, AKAP1, AKAP10, AKAP13, AKR7A3, AKT2, ALB, ALCAM, ALDH1A1, ALDH5A1, ALDH6A1, ALDH7A1, ALDOA, ALG13, ALK, ALOX5, AMACR, AMD1, AMHR2, AMIGO2, AMPD1, AMT, ANGEL2, ANGPTL7, ANK3, ANKMY2, ANKRD1, ANKRD6, ANKRD7, ANO3, ANXA4, ANXA6, AP1G2, AP2A2, AP2M1, AP3S1, AP4M1, APBB2, APCS, API5, APLNR, APOB, APOBEC3G, APOD, APOH, APOL1, ARAP2, ARF6, ARFGEF1, ARFGEF2, ARG1, ARHGAP45, ARHGAP5, ARHGDIB, ARHGEF2, ARID1A, ARID4A, ARL6IP5, ARPC1A, ARRB2, ARSA, ARSB, ARSD, ART4, ASB4, ASCL2, ASGR2, ASPHD1, ATF7, ATG2A, ATG4A, ATP11A, ATP13A3, ATP5MG, ATP6AP2, ATP6V0D1, ATP6V1B2, ATP6V1H, ATP9B, ATPAF2, ATRN, ATRX, ATXN3, ATXN7L3B, AURKA, AURKB, AVIL, AVL9, AXL, AZU1, B4GALT1, B9D1, BAAT, BAX, BBS9, BBX, BCAM, BCAP29, BCAT2, BCHE, BCKDHB, BCL11A, BCL2, BCL2L11, BCL6, BCLAF3, BCR, BFSP2, BICD1, BID, BIRC2, BIRC5, BLMH, BLTP2, BMP2, BMP5, BMPR2, BNIP2, BNIP3, BPI, BRAF, BRDT, BRMS1, BSCL2, BSN, BTBD2, BTBD8, BTC, BTD, BTF3, BTG3, BTN3A1, BYSL, C2, C2orf72, C4BPB, C6orf47, CA4, CA6, CACNA1C, CACNA1D, CACNA1E, CACYBP, CADM1, CALCB, CALM1, CAMK2B, CAMK2G, CAMK4, CAMSAP1, CAPG, CAPN6, CAPN7, CASK, CASP10, CASP2, CASP4, CASP5, CASP8, CASR, CAST, CBFA2T3, CBR4, CCDC144A, CCDC85B, CCHCR1, CCIN, CCK, CCL8, CCN5, CCN6, CCND1, CCNE2, CCNT2, CCP110, CCR2, CCT4, CCT6B, CD163, CD1B, CD22, CD24, CD302, CD3G, CD40, CD44, CD86, CDC14B, CDC20, CDC40, CDC42, CDH11, CDH13, CDH19, CDH2, CDK1, CDK11A, CDK16, CDK17, CDK18, CDK2, CDK2AP2, CDK3, CDK5, CDKL2, CDKL5, CDKN1B, CDKN1C, CDKN2B, CDKN2C, CDKN2D, CDT1, CEACAM1, CEACAM4, CEACAM6, CEACAM7, CEBPE, CEBPZ, CENPF, CEP250, CEP290, CEP350, CETN1, CETN3, CFAP410, CFD, CFHR2, CGGBP1, CGRRF1, CHAF1A, CHD1L, CHD5, CHEK1, CHGA, CHI3L1, CHI3L2, CHL1, CHML, CHMP1A, CHMP2B, CHRD, CHRNA6, CIITA, CIT, CLC, CLCN2, CLCN4, CLCN6, CLDN10, CLDN8, CLEC10A, CLEC16A, CLEC2B, CLINT1, CLIP2, CLPS, CLTCL1, CMA1, CMKLR2, CMTR1, CNIH3, CNKSR1, CNNM2, CNP, CNTN5, CNTNAP2, COASY, COBL, COG2, COL1A2, COL21A1, COL2A1, COL4A3, COL8A1, COQ7, CPD, CPN2, CPS1, CPSF6, CR2, CRABP1, CRADD, CREBL2, CRHR2, CRISP2, CRISP3, CRK, CRMP1, CRP, CRTC1, CSE1L, CSF2, CSF2RB, CSHL1, CSK, CSNK1A1, CSNK1G2, CSNK2A2, CST3, CST5, CSTA, CSTF3, CTDP1, CTDSPL, CTNNA2, CTRL, CTSK, CTSO, CUL3, CUL4B, CXCL12, CXCL6, CXCR4, CXCR6, CYB5A, CYP1A2, CYP1B1, CYP21A2, CYP26A1, CYP27A1, CYP2D6, CYP2E1, CYP2J2, CYP3A4, CYP3A5, CYP4F2, CYP7A1, CYRIA, CZIB, DAPK1, DAPK2, DARS1, DAXX, DAZL, DBT, DCAF4, DCC, DCT, DCTN3, DCTN6, DDB2, DDI2, DDIT4, DDR1, DDX17, DDX21, DDX39A, DDX42, DDX49, DDX52, DDX6, DEDD, DEFB1, DENND3, DENND4B, DESI2, DFFA, DGUOK, DHFR, DHPS, DHRS1, DHX38, DHX9, DIDO1, DKC1, DKK3, DLD, DLG2, DLGAP2, DNAAF11, DNAJB12, DNAJC6, DNASE1L1, DNASE1L3, DNPEP, DNTT, DOCK10, DOK1, DOLK, DPF1, DPH2, DPP6, DPT, DPY19L4, DPYSL4, DRD4, DRG2, DSG3, DTNA, DTNB, DTX4, DTYMK, DUS4L, DUSP3, DUSP9, DYNC2LI1, E2F5, ECD, ECE1, EDN3, EEA1, EEF1AKMT3, EEIG1, EFHD1, EFNA4, EFNA5, EFNB2, EFR3B, EFS, EGR4, EHD1, EIF2B1, EIF2S1, EIF2S3, EIF3J, EIF4EBP2, EIF4G3, EIF5A, ELF1, ELK4, ELL2, EMC1, EMG1, EML2, EMP2, EMX2, ENOSF1, ENPEP, ENPP1, ENTPD5, ENTREP2, ENTREP3, EP400, EPAS1, EPB41, EPB41L3, EPCAM, EPM2AIP1, EPOR, EPYC, ERAL1, ERBB2, ERC1, ERC2, ERCC3, ERCC5, ERCC6, ERLIN2, ESS2, ETV6, EVI2A, EXD2, EXO1, EXOSC9, EXTL2, F2RL2, F9, FABP1, FABP4, FADD, FADS1, FADS3, FAF2, FAM107A, FAM110B, FAM131B, FAM20B, FAM234B, FAM32A, FAM50B, FANCC, FAP, FARP2, FARSA, FAS, FASLG, FBP2, FBXL4, FBXO21, FBXO28, FBXO7, FCGBP, FCGRT, FCHSD2, FCMR, FCN1, FECH, FETUB, FEZ1, FGF12, FGF13, FGF18, FGF7, FGF8, FGFR2, FGL1, FLT1, FLT3LG, FLT4, FMO2, FMO5, FMOD, FMR1, FOLH1, FOLR2, FOXG1, FOXN2, FOXO3, FOXO4, FRAT2, FRG1, FRK, FRMD4B, FRMPD4, FSTL1, FURIN, FUT2, FUT8, FXN, FXYD1, FYN, FZD9, FZR1, G6PC1, GAB1, GABARAPL1, GABRA1, GABRA6, GABRB3, GADD45B, GADD45G, GAK, GAL3ST1, GALNT2, GAPDHS, GAPVD1, GART, GATA6, GBF1, GBX1, GBX2, GC, GCA, GCNT1, GCSH, GDF10, GDF15, GDI1, GDPD5, GGCX, GGH, GGT5, GH2, GHRH, GJA4, GJB1, GLI1, GLI2, GLMN, GLOD4, GLRA1, GLRA3, GLT8D1, GLUD1, GM2A, GNA11, GNA13, GNA15, GNAI2, GNAO1, GNAS, GNG4, GNRH1, GNS, GOLGA4, GORASP2, GOSR2, GP5, GPAA1, GPD2, GPLD1, GPR162, GPR19, GPR31, GPR37, GPR45, GPRC5A, GRAMD4, GRB7, GRIA1, GRIK2, GRIK5, GRIN1, GRIN2D, GRM5, GRM8, GRPEL1, GSR, GSTA2, GSTA4, GSTP1, GSTZ1, GTF2A1, GTPBP1, GTPBP10, GULP1, GZMM, H1-0, H1-2, H2AC11, H2AC13, H2AC16, H2BC12, H2BC14, H2BC5, H4C2, HACD2, HADH, HAUS7, HBS1L, HCK, HCRTR1, HDC, HEG1, HELZ, HERC4, HERPUD1, HES1, HEXA, HEXIM1, HGFAC, HIC1, HIF1A, HINFP, HLA-DQB1, HLF, HMGN4, HMOX1, HMOX2, HNF4A, HNRNPDL, HNRNPF, HNRNPL, HNRNPU, HOMER1, HOXA4, HOXB2, HOXB7, HOXC6, HOXD10, HOXD4, HP, HPCA, HPRT1, HRAS, HRC, HRH1, HS3ST1, HS6ST1, HSD17B10, HSDL2, HSF1, HSF2, HSF2BP, HSPA13, HSPA6, HSPA9, HSPBP1, HTR1B, HTR2C, HTR3A, HYAL2, HYAL3, IAH1, IAPP, IBSP, ICOS, IDE, IDO1, IDUA, IFIT2, IFIT3, IFNA1, IFNA16, IFNA6, IFNB1, IFNG, IFNGR1, IFRD1, IGF1, IGF2, IGL, IK, IKBKB, IL10RB, IL12RB1, IL16, IL17RA, IL18RAP, IL2, IL23A, IL27RA, IL2RA, IL6ST, IL7R, IL9R, IMPA2, INPP4A, INPP5B, INPP5D, INPP5J, INS, INSIG1, INSL4, INSR, INTS9, IQCB1, IQCK, IQGAP2, IREB2, IRF4, IRF8, IRGC, IRS4, ITCH, ITGA4, ITGA6, ITGAE, ITGAM, ITGAV, ITGAX, ITGBL1, ITPA, ITPKA, ITPKC, ITPR2, ITSN1, JAG1, JAG2, JAKMIP2, JMJD1C, JRK, JTB, KALRN, KAT6A, KATNB1, KAZALD1, KBTBD11, KCNA4, KCNAB1, KCNB1, KCND1, KCNE1, KCNQ2, KCNS1, KCTD20, KDM5C, KDM6B, KDM7A, KDR, KHDRBS2, KHNYN, KHSRP, KIF17, KIF1C, KIF22, KIF23, KIF3A, KIFAP3, KIFC1, KIR3DL1, KLF12, KLF7, KLHL35, KLK7, KLRC4, KLRK1, KMT2A, KNTC1, KPNA3, KRAS, KRT12, KRT19, KRT20, KXD1, KYAT1, KYNU, LAMA2, LAMA5, LAMP3, LAPTM5, LARP7, LCK, LDLR, LEPR, LEPROTL1, LFNG, LGALS2, LGI1, LHB, LIF, LILRA2, LILRA3, LILRB5, LIMK1, LIN37, LIN7A, LIPA, LMF2, LMO1, LMO2, LMO3, LOX, LOXL1, LPA, LPAR4, LPCAT3, LPCAT4, LRIG2, LRP2, LRP4, LRP6, LRP8, LRPPRC, LRRC14, LRRC23, LRRC32, LSM1, LSM14A, LSS, LST1, LTB, LTB4R, LTN1, LY6D, LY86, LYZL6, MAB21L1, MACIR, MAF, MAFK, MAGEB3, MAGED2, MALT1, MAML1, MAN1A2, MAN1C1, MAN2A1, MAOA, MAP2, MAP2K1, MAP2K4, MAP2K5, MAP3K1, MAP3K3, MAP4, MAPK10, MAPK11, MAPK14, MAPK1IP1L, MAPK7, MAPKAPK3, MAPKBP1, MAPRE2, MAPRE3, MAPT, MARCO, MARF1, MASP1, MAST1, MATCAP2, MATK, MATN4, MAX, MBL2, MBNL2, MCAT, MCC, MCM7, MDK, MDM2, MEA1, MED1, MED13L, MED24, MEGF9, MELK, MEN1, MEOX1, MET, MFAP3, MFN2, MGA, MGAM, MGAT2, MGMT, MGST3, MIA2, MIEF1, MINPP1, MKI67, MKNK1, MLANA, MLC1, MLLT10, MLLT11, MMP1, MMP12, MMP13, MMP16, MMP20, MMP25, MMRN1, MNAT1, MOBP, MORC2, MOS, MPHOSPH9, MPST, MPV17, MR1, MRE11, MRPL33, MRPL49, MRPS14, MRPS31, MS4A2, MSMO1, MSR1, MT4, MTCL1, MTCP1, MTERF1, MTERF4, MTFR1, MTHFR, MTMR6, MTNR1B, MTR, MTREX, MTTP, MTUS2, MUC2, MUC5B, MUC7, MUC8, MUTYH, MVD, MXRA8, MYB, MYBL1, MYH10, MYH3, MYH7, MYL3, MYL4, MYO1A, MYO7A, MYOC, NAGA, NAIP, NASP, NBAS, NBL1, NCAM1, NCK2, NCKAP1L, NDUFAF1, NDUFS1, NDUFS2, NECAB2, NEFL, NEK2, NELFA, NELL1, NELL2, NEU1, NF1, NFASC, NFAT5, NFATC1, NFATC3, NFATC4, NFE2L3, NFIB, NFRKB, NFX1, NFYB, NIPA2, NIPBL, NKTR, NKX2-1, NLGN4Y, NLRP1, NMB, NME5, NMT1, NOAZFP, NOL7, NOP56, NOS2, NOTCH2, NOTCH4, NPAS2, NPAT, NPHP1, NPR2, NPR3, NPTX2, NPTXR, NPY2R, NR0B1, NR1H4, NR1I3, NR2F1, NR2F2, NR3C2, NRP1, NRXN2, NRXN3, NSD2, NSG1, NSMAF, NT5C2, NTNG1, NTRK2, NTS, NUDT13, NUFIP1, NUP133, NUP155, NUP42, NUP88, NUPR1, OCEL1, ODF2, OFD1, OGG1, OLFML1, OLFML2B, OLIG2, OPCML, OPN1SW, OPTN, OR2F1, OR2H2, OR7A5, ORAI2, ORC2, OSBP, OSBPL8, OSGIN2, OSMR, OTC, OXCT1, P2RX4, P4HA2, PA2G4, PAIP2B, PAK1, PAK2, PAK3, PAMR1, PAPOLA, PARD6A, PARM1, PAWR, PAX2, PCBP4, PCCA, PCDH1, PCDHA12, PCDHB11, PCGF3, PCLO, PCM1, PCMTD2, PCNA, PCNX1, PCSK6, PCYT2, PDAP1, PDE12, PDE1A, PDE1C, PDE5A, PDGFA, PDHX, PDK4, PDLIM5, PDPK1, PDPN, PDS5A, PECAM1, PEPD, PEX10, PEX19, PEX3, PEX5, PEX6, PF4, PFAS, PGAM2, PGC, PHACTR1, PHF14, PHF20, PHKG1, PHLDA1, PIGC, PIK3R3, PIK3R4, PIP, PIP4K2A, PIP4K2B, PITPNB, PITX3, PKD2, PKIA, PKN2, PKP3, PLA2G2A, PLA2G6, PLA2R1, PLAAT3, PLAGL2, PLCG2, PLD1, PLEK, PLEKHA6, PLEKHB1, PLEKHB2, PLEKHO2, PLIN2, PLK3, PLOD3, PLPBP, PLS3, PLTP, PLXNA3, PMS1, PNLIPRP2, PNMA2, PNOC, POLA1, POLE, POLG2, POLR1F, POLR2J, POLR3F, PON1, PON2, POP5, PPARG, PPBP, PPFIA1, PPFIBP1, PPIP5K2, PPP1R16B, PPP2R1B, PPP2R2B, PPP2R3A, PPP2R5B, PPP2R5C, PPP3CB, PPP4R1, PRCP, PRDM2, PRELP, PRG4, PRIM1, PRKAR1B, PRKCA, PRKCB, PRKCD, PRKCE, PRKCI, PRKCQ, PRKCZ, PRKD3, PRKG1, PRKG2, PRKN, PRM2, PRMT2, PROCR, PRORP, PRPH2, PRPS2, PRR4, PRRG1, PSG9, PSMB8, PSMD3, PSMD6, PSMD9, PSME4, PTDSS1, PTGDR, PTGDR2, PTGER3, PTGER4, PTGFR, PTGS2, PTH, PTH1R, PTK2, PTK2B, PTK7, PTN, PTP4A3, PTPN11, PTPN13, PTPN3, PTPN4, PTPN9, PTPRB, PTPRC, PTPRE, PTPRG, PTPRJ, PTPRM, PTPRO, PTPRR, PTPRS, PTPRT, PTPRZ1, PTTG1IP, PTTG2, PTX3, PUM3, PYCR1, QRICH1, QTGAL, R3HCC1L, RAB11FIP5, RAB27A, RAB28, RAB2A, RAB30, RAB3GAP1, RAB3GAP2, RAB40B, RAB40C, RAB4A, RAB5A, RAB5B, RAB6A, RABEP1, RABGGTA, RABL3, RACK1, RAD1, RAD21, RAD23B, RAD51AP1, RAD54L2, RAD9A, RAF1, RALA, RALGAPB, RALGPS1, RAMP2, RANBP2, RANBP6, RAP1GAP2, RAP2A, RAPGEF1, RAPSN, RARA, RARG, RARRES1, RASA1, RASGRF1, RASGRP1, RB1, RBBP5, RBBP8, RBFOX2, RBM12, RBM17, RBM25, RBM34, RBMS1, RBMS2, RBP4, RCC1, RCE1, RCN2, RDH5, RECK, RELA, RELB, RELN, REM1, REPS2, REST, RETREG1, RFC1, RFC2, RFC3, RFC4, RFC5, RFX1, RFX2, RFX5, RFXAP, RGS1, RGS10, RGS11, RGS13, RGS19, RHBDF1, RIMBP2, RIN1, RIN2, RIPK2, RLBP1, RNASE3, RND2, RNF4, RNF8, RNFT2, RNMT, ROBO1, RORA, ROS1, RPE, RPGRIP1L, RPL39, RPP14, RPP40, RPS6KA3, RPUSD2, RRM1, RSBN1, RUBCN, RUNX1, RUSC1, RXYLT1, RYR1, S100A12, S100B, SAA4, SAC3D1, SAFB2, SALL1, SAMM50, SAP30, SASH3, SAT1, SATB1, SATB2, SCAF11, SCAI, SCCPDH, SCFD1, SCGB1D2, SCN2A, SCN5A, SCO2, SCYL3, SDS, SEC23IP, SEC31A, SEC31B, SEC61A1, SEL1L, SELE, SELENOP, SELL, SEMA3A, SEMA3D, SEMA3E, SEMA3F, SEMA6C, SERINC5, SERPINB10, SERPINB3, SERPINB7, SERPINE1, SERPINF2, SERPINI2, SETD3, SF1, SF3A2, SFMBT1, SFN, SFPQ, SFRP1, SFRP4, SFSWAP, SFTPB, SGCA, SGCD, SGTA, SH3BP2, SH3YL1, SHC1, SHH, SHMT1, SHOX2, SI, SIM1, SIRPB1, SIX1, SKIC2, SKIL, SKP1, SLC10A1, SLC11A2, SLC12A1, SLC12A2, SLC13A3, SLC15A1, SLC15A2, SLC16A5, SLC1A1, SLC22A1, SLC24A1, SLC25A13, SLC25A40, SLC25A42, SLC26A3, SLC31A2, SLC35A2, SLC38A6, SLC4A2, SLC5A12, SLC5A6, SLC61A1, SLC6A11, SLC7A1, SLC7A5, SLCO1B1, SLITRK2, SLITRK5, SLPI, SMAGP, SMARCA1, SMARCD2, SMC1A, SMCHD1, SMG5, SMG6, SMOX, SMPDL3B, SMYD2, SNN, SNPH, SNRNP40, SNRPD1, SNRPE, SNTB1, SNTB2, SNX13, SOCS6, SORL1, SOS2, SOX1, SOX2, SOX21, SOX4, SP100, SPAG5, SPATA2L, SPC25, SPINT3, SPON1, SPR, SPRR1B, SPTA1, SPTB, SPTBN1, SRC, SRGAP3, SRGN, SRI, SRSF1, SRSF2, SRSF5, SSBP2, SSH1, SSR1, SSRP1, SST, SSX2, SSX2IP, ST3GAL1, ST3GAL4, ST3GAL6, ST7, ST8SIA4, STAG2, STAM2, STAMBP, STAT1, STAT2, STIMATE, STK3, STK35, STK39, STK4, STOML1, STS, STX11, STX16, STX2, STX6, STX7, STXBP3, STXBP5L, SUCLG2, SUCO, SUPT20H, SYCP1, SYN3, SYNJ2, SYP, SYT11, TAB1, TAC1, TACR2, TAF1, TAF12, TAF13, TAF1A, TAF4B, TAGLN3, TAL1, TARBP2, TBC1D12, TBCD, TBX1, TCAF1, TCF12, TCF20, TCF3, TCF4, TCF7, TCOF1, TCP11L1, TDRD3, TEAD4, TEC, TECPR2, TEF, TENM4, TERT, TFAP2A, TFAP4, TFDP2, TFE3, TFEC, TFPI2, TFRC, TGFB2, TGFBR1, TGFBR2, TGM2, TGM4, TGOLN2, THAP12, THAP3, THBS4, THOC2, THRA, THRB, THY1, TIAM1, TICAM1, TJP2, TLE4, TLR1, TLR3, TLR5, TLX2, TM9SF1, TMC6, TMCC1, TMEFF1, TMEM109, TMEM11, TMEM243, TMEM41B, TMF1, TMPO, TNFRSF11B, TNFRSF13B, TNFRSF17, TNFSF10, TNFSF11, TNFSF12, TNFSF14, TNK1, TNK2, TNNC1, TNNI3, TNNT1, TNP2, TNPO1, TNPO3, TOB1, TOP1, TOP2A, TOP2B, TOP3A, TP53, TP53BP1, TP53BP2, TPBG, TPD52L1, TRADD, TRAF3IP3, TRAF5, TRAK1, TRAK2, TRAPPC10, TRAPPC12, TRAT1, TRIB2, TRIL, TRIM22, TRIM24, TRIM27, TRIM52, TRO, TRPC3, TRPM1, TSBP1, TSC2, TSC22D3, TSHR, TSLIG3A, TSN, TSNAX, TSPAN6, TSPAN8, TSPAN9, TTC22, TUBB, TUBB2A, TUBGCP3, TULP2, TUSC3, TWIST1, TXK, TXNL4A, TXNRD1, TXNRD2, TYMS, UBE2A, UBE2D1, UBE2E1, UBE2E3, UBE3B, UBFD1, UCHL3, UCK2, UCN, UCP2, UCP3, UGDH, UGT2B15, UGT2B17, UGT2B4, UGT2B7, UMPS, UNC93A, UQCRC2, UROD, USP14, USP15, USP24, USP6, UTP3, VAMP2, VAMP3, VAMP4, VAV1, VCAM1, VCAN, VDR, VEGFC, VEZF1, VGF, VSTM4, VWA5A, WBP2, WBP4, WDFY3, WDR13, WDR45, WDR7, WDR73, WHAMM, WIPF1, WIZ, WNK1, WNT1, WNT2, WNT4, WSCD1, WSCD2, WT1, WWOX, WWP2, XAF1, XCL1, XIAP, XK, XPO6, YAF2, YJU2, YLPM1, YWHAE, ZBTB1, ZBTB18, ZBTB20, ZBTB22, ZBTB33, ZBTB43, ZBTB6, ZC3H13, ZC3H14, ZC3H3, ZC3HAV1, ZFHX2, ZFP69B, ZFR, ZG16, ZKSCAN1, ZMIZ1, ZMYND8, ZNF101, ZNF124, ZNF133, ZNF148, ZNF160, ZNF175, ZNF211, ZNF23, ZNF239, ZNF24, ZNF250, ZNF267, ZNF268, ZNF32, ZNF33B, ZNF345, ZNF35, ZNF37A, ZNF391, ZNF45, ZNF460, ZNF467, ZNF500, ZNF516, ZNF536, ZNF623, ZNF688, ZNF710, ZNF711, ZNF79, ZNF81, ZNF862, ZNF92, ZNHIT3, ZW10
Column: 1471-2105-12-296-S2.XLS-Normal_difnet-Gene1

Genes (1558): ABCA2, ABCB11, ABCC5, ABCD3, ABHD2, ABL1, ABO, ABTB2, ACACA, ACACB, ACADSB, ACAP1, ACBD3, ACE, ACHE, ACOT8, ACP3, ACSBG1, ACSM2A, ACTB, ACTN3, ACVR1B, ACVRL1, ADA, ADAM18, ADAM2, ADAM23, ADAMDEC1, ADAR, ADCY6, ADD1, ADD2, ADGRB1, ADGRL3, ADH6, ADIPOQ, ADIPOR2, ADORA1, ADORA2B, ADPRH, ADRB1, ADRB3, ADSL, AFF2, AGL, AGRP, AGTPBP1, AIPL1, AIRE, AKAP11, AKIRIN2, AKT2, ALB, ALDH1A1, ALDH1A3, ALDH2, ALDH3A1, ALDH3B2, ALDH4A1, ALDOA, ALOX15, AMACR, AMD1, AMHR2, AMOTL2, ANGEL2, ANGPT2, ANKLE2, ANXA10, ANXA7, AP1G1, AP2A2, AP2M1, AP3B2, AP3S1, APBB3, APC, APLP2, APOA1, APOC2, APOF, APOM, APP, AQP2, AQP4, AR, ARAF, ARFGEF1, ARFGEF2, ARHGAP11A, ARHGAP33, ARHGAP6, ARHGEF12, ARHGEF2, ARID5B, ARL6IP5, ARNT, ARSF, ART1, ARVCF, ASAH1, ASCL1, ASMT, ASMTL, ATF7, ATMIN, ATP2A1, ATP5MC3, ATP5MJ, ATP6V0A2, ATP6V0B, ATP6V0E2, ATP6V1A, ATP6V1B2, ATP6V1G2, ATP8A1, ATXN1, ATXN10, AURKB, AVPR1A, AXL, AZGP1, AZIN1, B4GALT2, B4GALT5, BAAT, BAK1, BARX2, BAX, BAZ2B, BCAP29, BCAP31, BCAT1, BCL2, BCL2L1, BCL2L11, BEST1, BHMT, BIK, BIN1, BLCAP, BLK, BLM, BLOC1S1, BLTP1, BLVRB, BMP3, BMP8A, BRAF, BRD1, BRINP3, BRME1, BTBD2, BTBD3, BTF3, BTG1, BTK, BTNL3, BUB3, BUD23, C11orf58, C17orf75, C4BPA, C7, C8A, CA7, CA9, CACNA1C, CACNA2D2, CACNB1, CACNG1, CACTIN, CALCA, CALD1, CALM1, CALML3, CAMK2A, CAMK2B, CAMP, CAPN2, CARD10, CASC3, CASK, CASP4, CASP8, CAV3, CBL, CBX2, CCDC22, CCDC85B, CCDC9, CCHCR1, CCIN, CCL13, CCL16, CCN5, CCNA1, CCNA2, CCNB2, CCNE1, CCR2, CCR7, CCRL2, CCT5, CD101, CD163, CD2, CD200, CD22, CD2AP, CD4, CD6, CD81, CD84, CD86, CD9, CD96, CDC40, CDC42EP4, CDH12, CDH17, CDH18, CDH6, CDH8, CDHR1, CDK1, CDK13, CDK18, CDK3, CDK5R1, CDK5R2, CDK6, CDKN1C, CDKN2D, CEACAM1, CELSR2, CEP350, CEP43, CEP68, CETN1, CETP, CFDP1, CFHR3, CFP, CGA, CHD2, CHIT1, CHMP1A, CHRNB2, CHST7, CHSY1, CHTOP, CIAO1, CIB1, CIITA, CILP, CLC, CLEC10A, CLEC4M, CLIC1, CLINT1, CLOCK, CLPS, CLTB, CLTC, CNGB1, CNIH1, CNKSR1, CNN3, CNOT2, CNOT3, CNOT9, CNP, CNTFR, CNTN5, CNTN6, COBLL1, COG7, COL10A1, COL16A1, COL1A1, COL1A2, COL4A2, COL6A1, COL6A3, COL9A2, COLEC10, COPA, CORO2B, COX10, COX17, COX7A1, CP, CPN1, CREB3L2, CREB5, CRHR2, CRMP1, CROCC, CRP, CRTC1, CRYAA, CRYAB, CRYBB2, CRYGA, CS, CSF1, CSF2, CSF2RB, CSF3, CSF3R, CST5, CSTB, CTAG2, CTBP1, CTBS, CTCF, CTNNB1, CTSC, CTSD, CTSW, CTSZ, CUL1, CXADR, CXCR1, CXCR3, CYB5A, CYB5R3, CYP11B1, CYP17A1, CYP19A1, CYP1A1, CYP21A2, CYP2A13, CYP2A6, CYP2D6, CYP4F2, CYP7B1, DAAM1, DAD1, DAXX, DAZAP2, DCAF11, DCC, DDHD2, DDN, DDR1, DDX18, DDX3Y, DDX6, DEFA5, DEGS1, DEK, DENND3, DEPDC5, DGCR2, DGKA, DGKG, DHX15, DICER1, DISC1, DKC1, DLGAP1, DLGAP5, DMWD, DNASE1, DNASE1L2, DNM3, DOC2A, DOT1L, DPH2, DPP4, DPYSL4, DRD3, DRP2, DUS4L, DVL1, DYRK1B, E2F4, E2F5, EAPP, ECE1, ECI1, ECM2, EDA, EDEM1, EED, EEF1A1, EEF1D, EFCAB14, EFNA2, EFR3A, EGR4, EIF3H, EIF4G1, EIF4H, ELAVL4, ELK4, ELL, ELL2, ELN, ELOVL5, ELOVL6, EMID1, EMILIN1, EML2, EML3, EMP2, EMP3, EMX1, EN2, ENO3, ENPP2, ENTREP1, ENTREP3, EPAS1, EPCAM, EPHA2, EPHA4, EPHB3, EPHX2, EPM2A, EPPIN, EPX, ERBB3, ERCC1, ERCC6, ERG, ERG28, ERGIC3, ESR1, ESR2, ESS2, ETF1, ETFA, ETV2, ETV6, EXOC6B, EXOG, EZH2, F2, F5, FABP7, FAM107A, FAM114A1, FBN1, FBN2, FBXO46, FBXO7, FCGR2A, FCGR2B, FCGR3B, FCGRT, FCHO1, FCMR, FDPS, FDX1, FETUB, FEV, FEZ2, FGF12, FGF4, FGF6, FGFBP1, FGFR1, FGFR2, FGL1, FHIT, FHL2, FIG4, FKBP1A, FLT1, FLT3, FNBP1, FNBP4, FNTA, FNTB, FOSB, FOSL1, FOSL2, FOXA2, FOXJ1, FOXM1, FOXN3, FPGS, FRMD4B, FSCN2, FUBP1, FUCA1, FUT4, FUT7, FXN, FXYD2, FYN, FZD7, FZD9, GAB1, GABARAPL1, GABRB2, GABRD, GABRR1, GABRR2, GAD2, GAK, GALNT1, GALNT18, GAPDH, GAPDHS, GAS6, GAST, GBX2, GCH1, GDE1, GFRA3, GGCX, GH1, GH2, GHRH, GHRHR, GINS1, GJA5, GLI2, GLMN, GLRA2, GLT8D1, GM2A, GML, GNA11, GNA12, GNA15, GNAO1, GNAT1, GNG12, GNG5, GNG7, GNMT, GNS, GOLGA8A, GOSR1, GOT2, GPA33, GPAA1, GPLD1, GPM6B, GPR107, GPR12, GPR135, GPR161, GPR162, GPR17, GPR176, GPR18, GPR20, GPR31, GPRC5A, GREM1, GRIK1, GRIK5, GRIN1, GRIN2A, GRIN2B, GRIN2D, GRK3, GRK6, GRM5, GRM7, GRP, GSN, GSTA1, GTF2A1, GTF2A2, GTF2F1, GTF2H3, GTPBP10, GTSE1, GUCA1B, GUCA2B, GULP1, GUSB, GZMH, GZMM, H2AC17, H2AZ1, H2BC11, H2BC14, H2BC5, H3-3B, HACD2, HADH, HAX1, HCAR3, HCFC1, HCRT, HDAC1, HDGF, HDGFL3, HECW1, HEG1, HGD, HIC1, HK2, HLA-E, HMGN4, HMMR, HNF4G, HNRNPA1, HNRNPAB, HNRNPF, HNRNPH2, HNRNPM, HOXA11, HOXA4, HOXB7, HOXC6, HOXD4, HP, HPRT1, HPS1, HRK, HSBP1, HSP90AB1, HSPA12A, HSPA8, HSPA9, HSPB3, HTR1B, HTR3A, HTRA1, HTRA2, IAPP, ICAM4, ID1, IDH3B, IDI1, IDS, IFIT3, IFNA10, IFNA16, IFNA5, IFT27, IFT70A, IGF1, IGF1R, IGFALS, IGFBP2, IGFBP4, IGFBP5, IGFBP6, IHH, IK, IKZF1, IL13, IL1B, IL1R1, IL1RN, IL23A, IL24, IL2RA, IL2RG, IL33R, IL36R, IL4, IL5RA, IL6ST, ILF3, ILRUN, INPP4A, INPP5A, INTS9, IPO13, IPO8, IRF4, IRF5, IRGC, IRS2, ITCH, ITGA4, ITGA6, ITGAV, ITGB3BP, ITIH1, ITK, ITPK1, ITPKC, IVD, JAK3, JPH3, JRK, KAT6A, KATNB1, KAZN, KCNA1, KCNA3, KCNAB2, KCNC4, KCND2, KCNG1, KCNIP4, KCNJ1, KCNJ10, KCNJ9, KCNMA1, KCNN1, KCNQ1, KCNQ3, KEAP1, KEL, KHDC4, KHDRBS2, KIAA0232, KIF1A, KIF1C, KIFC1, KIR3DL1, KLF1, KLF12, KLF9, KLK10, KLK11, KLK13, KLK7, KLK8, KLRC4, KLRG1, KLRK1, KPNA6, KRT13, KRT16, KRT18, KRT34, KRT5, KRT86, KYNU, L3MBTL1, LAIR2, LAMP2, LANCL1, LAPTM4A, LAPTM4B, LBX1, LCMT2, LDHA, LDHB, LEF1, LEFTY2, LEPR, LEPROT, LGALS4, LGMN, LHB, LHX1, LIG3, LILRA3, LIMK1, LIPE, LLGL1, LMNA, LMO1, LMTK2, LMX1B, LOX, LPL, LPXN, LRIT1, LRP6, LRP8, LRRC15, LRRC8B, LRRTM2, LSM14A, LSM3, LSM7, LTBR, LUZP1, LYL1, LYPLA1, LYPLA2, LYSET, LYZL6, MAD2L1, MADCAM1, MAGEA12, MAGEB3, MAK16, MAML3, MAOA, MAP1B, MAP2, MAP2K5, MAP2K6, MAP3K3, MAP3K7, MAP4, MAP4K5, MAPK1, MAPK10, MAPK11, MAPK4, MAPK8, MAPRE2, MAPT, MARF1, MAS1, MAST1, MATN1, MATR3, MAU2, MBTPS2, MCAT, MCM2, MCM4, MCM6, MDK, MDM4, ME1, MECP2, MEF2C, MEN1, MEOX2, MEP1B, MET, METAP1, METTL1, MFN2, MFNG, MGAM, MGAT5, MGP, MGST2, MICA, MIEF1, MIF, MINAR1, MLF1, MMP11, MMP14, MMP16, MMP25, MMP3, MNX1, MOBP, MOCS3, MOG, MON2, MOS, MPO, MRPL23, MRPS12, MRPS18B, MRTFA, MSC, MSI1, MSLN, MSX2, MTA1, MTF2, MTMR11, MTMR7, MTNR1B, MTRF1L, MUC3A, MUC5AC, MUC8, MX2, MXD1, MYB, MYBL2, MYCL, MYH11, MYL1, MYL12A, MYL2, MYL3, MYL4, MYO7A, MYOC, MYT1, N4BP2L2, NAB1, NALF2, NAPA, NBN, NBR1, NCAM1, NCAN, NCAPH, NCBP2, NCDN, NCF4, NCK2, NCOA3, NCOA6, NCOR2, NCR1, NDN, NDUFA2, NDUFB3, NDUFS5, NDUFS6, NDUFS8, NEB, NEBL, NECAB2, NEFH, NEFM, NEK1, NEK7, NENF, NEU3, NF1, NFATC3, NFATC4, NFIC, NFIX, NFKBIL1, NISCH, NKTR, NKX2-2, NKX2-5, NKX3-2, NLE1, NONO, NOS1AP, NOS2, NOS3, NOTCH2, NOVA1, NPAT, NPIPB15, NPM1, NPPB, NPY5R, NR0B2, NR2E3, NR3C2, NRCAM, NRG2, NRGN, NRP2, NRTN, NSL1, NTN3, NTRK1, NTRK2, NTRK3, NTSR2, NUDC, NUMA1, NUP88, NUPR1, OAS1, OAT, OBSL1, OCA2, OCRL, ODC1, OGA, OGG1, OLFML2B, OPRM1, OPTN, OR2F1, OR2H1, OSBPL2, OSGIN2, P2RY1, P4HA1, P4HB, PABPC1, PAFAH2, PAGE4, PAICS, PAK3, PAM, PAPPA2, PAPSS1, PAWR, PAX2, PAX8, PAX9, PBX1, PBXIP1, PCBP2, PCBP4, PCCB, PCDHA13, PCDHA3, PCDHA9, PCDHGA12, PCDHGB4, PCF11, PCK1, PCYT1A, PCYT1B, PCYT2, PDC, PDE1C, PDE2A, PDE4A, PDE4C, PDE4DIP, PDIA3, PDK3, PDPK1, PECAM1, PEX19, PFKFB2, PFKFB3, PFN1, PGAM1, PGAP4, PGF, PGGT1B, PGM5, PHACTR1, PHB2, PHEX, PHF21A, PHIP, PHLDA1, PHLDA2, PIGC, PIGL, PIK3CB, PIK3IP1, PIKFYVE, PIN1, PIP, PIP5K1A, PITPNA, PITRM1, PKM, PLA2G10, PLAGL1, PLAU, PLAUR, PLCB2, PLCB4, PLCG1, PLCG2, PLEC, PLEKHA6, PLEKHG3, PLLP, PLS3, PMP22, PMPCA, PMS1, PNLIPRP1, POLD3, POLE, POLE2, POLR2E, POLR3D, POM121, POM121L2, POMC, POU2F2, POU4F1, PPARG, PPBP, PPEF2, PPIE, PPP1CC, PPP1R11, PPP1R3C, PPP2R1B, PPP2R3A, PPP2R5B, PPP3CA, PPP3R1, PPRC1, PPT1, PPWD1, PRAMEF2, PRB1, PRDX3, PRELID3A, PRF1, PRICKLE3, PRKAB2, PRKAR1B, PRKCE, PRKCG, PRKCH, PRKX, PRMT2IP, PRPF19, PRPH, PRPS1, PRRC1, PRSS12, PSEN1, PSG9, PSMA2, PSMA4, PSMA5, PSMA6, PSMA7, PSMC6, PSMD7, PSMD8, PSME2, PTBP1, PTGER4, PTGES, PTH2R, PTHLH, PTK2B, PTK6, PTN, PTOV1, PTPN11, PTPN13, PTPN18, PTPN3, PTPN7, PTPRD, PTPRF, PTPRJ, PTPRK, PTPRO, PTPRS, PTTG1, PURA, PVR, PYGM, QKI, R3HCC1, RAB11B, RAB36, RAB3GAP1, RAB5A, RAB9A, RABAC1, RABGGTA, RABGGTB, RAC1, RAC3, RACK1, RAD21, RAD50, RAD51, RAD51D, RAD52, RAD54L, RAI14, RALYL, RAMP1, RANBP2, RAP1GAP, RAP1GAP2, RAPGEF1, RAPGEF3, RAPGEF5, RASGRP2, RASL10A, RB1, RBBP6, RBM25, RBM4B, RBM5, RBMS2, RBP3, RCAN2, RECQL5, REEP2, RENBP, RET, RFC5, RFNG, RFPL1, RFX1, RGP1, RGS10, RGS16, RHCE, RHOA, RHOBTB2, RIT2, RNASE4, RND2, RNF13, RNF4, RNF6, RNFT2, RO60, ROBO1, RORC, ROS1, RPL10A, RPL14, RPL15, RPL19, RPL22, RPL23A, RPL3, RPL30, RPL3L, RPL6, RPL7, RPLP0, RPLP1, RPS10, RPS16, RPS17, RPS2, RPS27, RPS28, RPS6KA2, RREB1, RRH, RUFY3, RUNX1T1, RUVBL1, RXRB, RXRG, S100A1, S100A4, SAG, SAMD14, SAR1A, SARAF, SARDH, SART1, SASH3, SATB1, SBF1, SCAP, SCAPER, SCGB1D1, SCGN, SCN7A, SCNN1B, SDCBP, SEC23A, SEC24B, SEL1L, SELL, SEMA4F, SERINC3, SERINC5, SERP1, SERPINA6, SERPINB9, SERPIND1, SERPINF2, SERPINH1, SET, SETD3, SEZ6L, SF1, SFI1, SFPQ, SFRP4, SFTPB, SGCD, SGCG, SGK1, SH2B2, SH3YL1, SIK1, SIK3, SIKE1, SIRPA, SIRPB1, SKI, SKP1, SLC10A2, SLC11A1, SLC12A5, SLC19A1, SLC1A1, SLC1A3, SLC1A6, SLC25A20, SLC25A42, SLC25A6, SLC29A1, SLC29A2, SLC35A2, SLC38A6, SLC4A8, SLC5A3, SLC6A1, SLC6A15, SLC6A8, SLC9A3, SLCO3A1, SLK, SLURP1, SMAGP, SMARCA5, SMARCD2, SMG6, SMO, SMPD1, SNED1, SNN, SNPH, SNRK, SNRPB2, SNRPD2, SNX2, SOCS6, SOS2, SOX12, SOX5, SP100, SP3, SPA17, SPATA31C2, SPDEF, SPINK1, SPINT2, SPINT3, SPOCK1, SPP2, SPTLC1, SRD5A1, SRGAP3, SRM, SRP54, SRP9, SRRM1, SRSF3, SRSF4, SRSF5, SRSF6, SSBP1, SST, SSTR3, SSTR4, SSTR5, SSX1, SSX3, ST3GAL1, ST3GAL2, ST3GAL4, ST3GAL6, ST8SIA5, STAMBP, STARD3, STAT1, STAT3, STAT6, STEAP1, STK25, STK38, STT3A, STUM, STX11, STX12, STX16, STX6, SUB1, SULT2B1, SULT4A1, SUMO1, SV2B, SYN1, SYN2, SYN3, SYNE1, SYNPO, SYT5, TAF1, TAF6L, TAF7, TAOK2, TASOR, TATDN2, TAX1BP3, TBC1D30, TBCA, TBL1X, TBR1, TBX1, TBX5, TBXA2R, TCAP, TCF25, TCOF1, TDO2, TDP2, TDRD3, TEAD4, TEC, TEKT2, TFAP2B, TFAP4, TFDP2, TFF3, TFRC, TGFB3, TGFBR1, TGFBR2, TGM3, TGM5, THAP3, THBD, THBS1, THRA, THRB, TIMP1, TIMP3, TK1, TLE3, TLE4, TLE5, TLN1, TLN2, TM4SF1, TM9SF1, TMCC1, TMEM109, TMEM259, TMEM47, TMEM63A, TMX4, TNF, TNFRSF1B, TNFRSF21, TNFRSF25, TNFRSF4, TNFSF10, TNFSF14, TNKS, TNNT2, TNP2, TNPO2, TOB1, TOMM34, TOP2A, TOP6BL, TOR1AIP1, TPM4, TRA2A, TRAF1, TRAK2, TRAP1, TRAPPC3, TRIB1, TRIM2, TRIM32, TRIM33, TRIM9, TROAP, TRPC4AP, TRPM2, TRRAP, TSC22D2, TSC22D3, TSNAX, TSPAN1, TSPAN3, TSPAN5, TSPAN6, TSPO2, TSSK2, TTR, TUB, TUBGCP3, TUBGCP4, TULP2, TXK, TXN, UAP1, UBAC1, UBE2B, UBE2G2, UBE2J1, UBE2L3, UBL4A, UBN1, UBOX5, UCN, UCP3, UFD1, UGDH, UGT2B7, UNC13A, UPF1, UPK1B, UPK2, UQCRB, UROD, USP19, USP22, USP24, UTF1, UTRN, VAPA, VAPB, VASH1, VAT1, VBP1, VEZF1, VIM, VIP, VIPR1, VNN1, VPS11, VPS41, VPS9D1, VSIG4, VTN, VWA8, WBP1L, WDHD1, WDR77, WDTC1, WNT7A, WNT8B, WSCD1, WT1, WWP1, XBP1, XPNPEP1, XPO7, XRCC2, XRCC5, YAF2, YKT6, YLPM1, YME1L1, YWHAH, YWHAQ, YY1, ZBTB24, ZBTB25, ZBTB33, ZBTB40, ZBTB6, ZBTB7A, ZBTB7B, ZC3H11A, ZC3H14, ZC3H3, ZER1, ZFAND5, ZFP36, ZFY, ZIC2, ZKSCAN4, ZKSCAN5, ZKSCAN7, ZNF142, ZNF146, ZNF148, ZNF460, ZNF623, ZNF79, ZNF80, ZNF804A, ZNF821, ZNRF4, ZSCAN12
Column: 1471-2105-12-296-S2.XLS-Normal_difnet-Gene2

Paper: PMC3156794 (part 2 of 3)
